Paper: PMC3864454
Gene lists read by software from the paper's tables and supplementary files (Rummagene). Names were converted to human gene symbols, whatever the organism studied; row order is not kept.

Column: pbio.1001703.s011.docx-0-Time_point
Caption: coefficient (r) of the two replicates was greater than 0.9 for all time points (**Table S2**)  Correlation coefficients for two independent samples for each circadian time point. (DOCX)  Click here for additional data file
Genes (7): LUZP4, TPTE, LDHC, PAGE5, PRSS50, CRISP2, TAF7L
